Paper: PMC12824699
Gene lists read by software from the paper's tables and supplementary files (Rummagene). Names were converted to human gene symbols, whatever the organism studied; row order is not kept.

Column: BLOOD_BLD-2024-026919-mmc1.pdf-3-RPS6
Genes (11): RPL19, RPL3, RPL30, RPL37, RPL41, RPL5, RPL7, RPS16, RPS25, RPS5, RPS9
